Paper: PMC7100912 (part 2 of 2)
Gene lists read by software from the paper's tables and supplementary files (Rummagene). Names were converted to human gene symbols, whatever the organism studied; row order is not kept.

Column: EMS85677-supplement-Suppl__Tables_1_8.xlsx-Table_8_A-Unnamed_18
Caption: (pooled in three groups) and 678 differentially expressed genes were identified (Fig. 1d and **Suppl. Table 1**)
Genes (1291): AATF ABCA2 ABCA3 ABCF1 ABHD12 ABHD6 ABL1 ABLIM1 ABLIM3 ABR ABTB3 ACACA ACAD9 ACBD6 ACO2 ACSF3 ACSS1 ACTN1 ACTRT2 ACY3 ADAD2 ADAM15 ADAMTS1 ADAMTS17 ADAMTS6 ADAP1 ADARB1 ADAT2 ADCK5 ADCY3 ADGRB2 ADI1 ADK ADM ADORA2A ADPRHL1 ADSL AEN AFF1 AFG1L AGA AGFG2 AGPAT5 AGPS AHCYL2 AIG1 AK6 AKAP10 AKTIP ALDOA ALDOC AMZ1 ANAPC1 ANAPC13 ANGPTL2 ANKRD11 ANKRD12 ANKRD13D ANKRD18A ANKRD23 ANKRD28 ANP32A ANXA11 ANXA2R AP1S1 AP5Z1 APBB2 APBB3 APCDD1 APEH APOA5 ARGLU1 ARHGAP22 ARHGAP25 ARHGAP26 ARHGAP4 ARHGAP45 ARHGDIB ARHGEF12 ARHGEF2 ARHGEF7 ARID3B ARID5A ARID5B ARK2C ARL2 ARL4A ARL4C ARMC5 ARPC1B ARPP21 ARRB2 ARSA ARSG ASB13 ASB2 ASIC1 ASIC3 ASNS ASPSCR1 ASS1 ATG12 ATG3 ATG9B ATOSB ATP1A3 ATP6V0A1 ATP6V0A4 ATP6V1H ATXN2 AVL9 AXIN1 B3GALNT2 B3GNT3 BACE2 BACH2 BAHCC1 BAIAP2 BAP1 BAX BBC3 BCAR3 BCL11A BCL11B BCL2L11 BCL7A BCLAF1 BHLHA15 BHLHE23 BHLHE40 BHLHE41 BICRAL BIN1 BLK BLOC1S1 BLOC1S4 BMP7 BRD2 BROX BRSK2 BSG C11orf24 C15orf61 C15orf62 C19orf47 C19orf73 C6orf52 CACNA2D4 CACYBP CALR CALY CAMK2D CAMKK1 CANX CAPG CAPN10 CASP8 CASR CBFA2T3 CBX4 CCDC126 CCDC24 CCDC33 CCDC57 CCDC6 CCDC86 CCDC88C CCDC97 CCL1 CCL25 CCND2 CCND3 CCNG2 CCNJL CCNYL1 CD101 CD151 CD164 CD226 CD248 CD28 CD300A CD3E CD3G CD47 CD55 CD7 CD70 CD72 CD79A CD81 CD8A CDC14B CDCA7 CDCA7L CDH13 CDK20 CDK4 CDK5RAP3 CDK6 CDKL4 CELF6 CELSR3 CEMIP CEP170 CFAP251 CFDP1 CH25H CHIT1 CHMP2B CHMP4B CHRAC1 CHRM4 CHRNB3 CHRND CHST15 CHSY1 CIBAR2 CILK1 CIRBP CISD2 CLCC1 CLCN6 CLN3 CLN6 CLPTM1L CLTC CLUH CMC1 CMTM3 CMTR2 CNPY3 CNTRL COA4 COL13A1 COPS7A COPS7B COQ8A CORO1C CORO6 CORO7 COX6C COXFA4L2 CPN2 CPT1A CREB5 CREBRF CRK CRY1 CRY2 CRYBB1 CSNK2B CSRP1 CST7 CSTF1 CTDSP1 CTR9 CUL5 CUTA CUX2 CXCR5 CYFIP1 CYFIP2 CYP20A1 CYRIB DAZAP1 DBP DCAF1 DCAF11 DCDC2 DCK DDHD1 DDIT4 DDX18 DDX24 DDX39A DDX3X DEGS1 DENND2D DENND3 DENND4B DET1 DHODH DIABLO DIP2B DIPK2A DIS3L DLEC1 DLL4 DNAJB12 DNAJB6 DNAJC16 DNAJC3 DNM2 DNPEP DOC2A DOCK10 DOHH DPF1 DRC10 DTNBP1 DUS3L DUSP22 DUSP28 DVL2 DYM DYNC1LI1 E2F2 E2F6 EBAG9 ECHDC1 EEA1 EEF1AKMT1 EEFSEC EFEMP2 EFNA3 EHBP1L1 EHD1 EIF2S1 EIF4A1 EIF4E2 EIF5A2 ELAVL3 ELF2 ELMO1 EMC2 EML4 EMP1 ENO1 ENOPH1 ENTPD5 ENTPD8 EPB41L4B EPOP EPS8L1 ERBIN ERLIN1 ERLIN2 ERP29 ESRRA ESYT1 ETV6 EVL EVPL EXOSC8 EXT1 F2RL3 FAABTP FADS2 FAIM2 FAM117B FAM120B FAM124A FAM133B FAM151A FAM156B FAM177A1 FAM8A1 FAN1 FAS FASLG FBLN2 FBXO21 FBXO31 FBXO32 FBXO41 FCRLB FDXR FES FGF19 FGF9 FGR FKBP2 FKBP5 FLI1 FLNB FOSL2 FOXO6 FOXP1 FOXRED2 FRA10AC1 FRMD8 FRYL FSD1L FXYD2 G3BP1 G6PC3 GABARAP GAD2 GADD45A GADD45B GADD45G GAL GALK2 GALNT18 GALNT2 GAPDH GAS2L1 GAS7 GBE1 GCLC GEMIN4 GET4 GFM1 GFRA1 GGT5 GIPC1 GLB1L3 GLIPR2 GLOD4 GLRB GLRX GMCL1 GMDS GMFB GNA12 GNA13 GNAI2 GNG4 GNS GP5 GPN3 GPR143 GPR6 GPR62 GPR68 GPR84 GPX1 GRB10 GRB7 GRHPR GRIN1 GRIN2D GRIN3B GRK2 GRK6 GRK7 GRPEL1 GSC GSDME GSTO2 GTF2A1 GTF2H1 GTF3A GTPBP6 GUCY2D GUK1 GZF1 H4C16 H4C2 H6PD HABP4 HACL2 HADH HAP1 HAPSTR1 HECTD1 HEMK2 HENMT1 HERC5 HES1 HES6 HES7 HIBADH HIC1 HIF1A HIPK3 HIRA HLF HMGN2 HNRNPDL HNRNPF HNRNPL HOOK2 HPCAL1 HPF1 HPS3 HSDL1 HSF1 HSF2 HSPA12A HSPBAP1 HSPBP1 HSPE1 HUS1 IBA57 ICAM2 ID1 IDI1 IDS IER5 IFIT3 IFIT5 IFRD2 IFT140 IFT38 IGF1R IGFALS IGSF9B IKZF1 IKZF3 IL10RA IL17C IL21R IL26 IL2RA IL4R ILDR2 ILF3 ING1 ING5 INO80 INO80C INPP5A INPP5D IPPK IQSEC1 IRAG2 IRF4 IRS1 ISCA1 ISCU ISG15 ISG20 ITGA4 ITGA9 ITGAE ITGB2 ITIH3 ITPRID2 ITPRIP JADE1 JADE2 JAML JCAD JUN KANK4 KAT5 KAT6A KAT6B KCNAB2 KCNH2 KCNIP2 KCNIP3 KDM2B KDM3A KDM4B KDM4C KDM6B KHDRBS1 KIAA0319 KIAA1191 KIAA1671 KIF18B KIF1A KIFC1 KLC1 KLHDC3 KLHDC4 KLHL12 KRT1 LAMP1 LAMTOR1 LAP3 LAPTM4A LARGE2 LAX1 LCK LDAH LDB1 LDHA LDHB LDLRAD4 LEFTY1 LENG1 LFNG LIME1 LLGL2 LMNA LMNB2 LMO1 LNPEP LONP1 LPO LPXN LRFN4 LRP8 LRRC10B LRRC41 LRRC47 LRRC56 LRRC71 LSM14B LSM4 LSP1 LSS LTA LTBP3 LTBP4 LTV1 LY6H LY9 LYL1 LZTS2 M6PR MACIR MACROD1 MADD MAFK MAG MAML3 MAP2K1 MAP2K2 MAP2K3 MAP3K12 MAP3K7 MAP4 MAPK1 MAPKAPK3 MAPKAPK5 MAPRE2 MARCHF3 MARCHF6 MARVELD1 MAT2B MATK MAX MBLAC2 MBP MC1R MCCC1 MCM2 MCM6 MCRIP1 MDH1 MDM4 MEF2D MEGF6 MEPCE METTL13 METTL21A METTL23 MEX3B MEX3D MFHAS1 MFNG MFSD1 MGAT1 MGAT3 MGAT5 MICAL1 MICALL2 MICOS10 MIDEAS MIEN1 MIMS1 MKLN1 MKNK2 MLH1 MLST8 MNS1 MOB3A MOK MORN3 MOSPD3 MPV17 MRFAP1 MRPS10 MRPS15 MSANTD1 MSH5 MSL2 MTCH2 MTFP1 MTHFD1L MTNR1A MVB12A MVB12B MX2 MXI1 MYCBP2 MYEOV MYL4 MYLK MYO18A MZB1 NAA16 NAA38 NAA50 NAB2 NABP1 NAGLU NAMPT NAPA NAPG NAT10 NBN NCK1 NCOR2 NCR3LG1 NDC1 NDFIP1 NDUFB9 NEIL1 NET1 NEURL2 NFIX NFX1 NHSL3 NIBAN3 NKIRAS1 NKPD1 NKX6-2 NLGN1 NLRC5 NMRAL1 NNMT NOG NOL8 NOP14 NOP56 NOTCH3 NPL NPM1 NR1D1 NR6A1 NREP NRN1 NRTN NRXN3 NSG1 NSMCE4A NSMF NT5DC4 NT5M NTMT1 NTNG2 NUCB2 NUCLEOLIN NUDCD2 NUDCD3 NUMBL NUP210 OBI1 OLA1 OR10P1 OSBPL5 OSBPL8 OSM OTULIN OXSM P2RX1 P2RX4 P2RY6 P4HB PABPC1 PACC1 PADI1 PAFAH1B3 PAFAH2 PAGR1 PAIP2 PALD1 PALM2AKAP2 PARP1 PARVB PATZ1 PC PCBP3 PCGF1 PDE4A PDE4D PDE9A PDGFB PDHB PDIA5 PDLIM1 PDP2 PEBP4 PELI2 PER1 PES1 PET117 PFKFB3 PFKP PFN3 PGM2 PGRMC2 PHF19 PHF3 PICALM PIGW PIK3CD PIK3IP1 PIK3R3 PIK3R5 PIKFYVE PIM3 PIMREG PIP4K2B PIP4P1 PKN1 PKNOX1 PKP1 PLA2G4B PLD6 PLEC PLEKHF1 PLEKHF2 PLLP PLPBP PMEPA1 PMS1 PMVK PNLDC1 POFUT2 POLD2 POLE4 POLG POLM POLR1A PPAN PPARGC1B PPIA PPIF PPIH PPM1A PPM1M PPP1R11 PPP1R37 PPP2R3C PPP2R5C PRAM1 PRDM15 PREX2 PRKAG2 PRKCG PRMT2IP PRMT7 PRPF3 PRPF40B PRR5 PRR7 PRSS38 PRUNE2 PSMB10 PSMD14 PSMD9 PSME3 PTEN PTGR3 PTMA PTPN18 PTPN22 PTPN23 PTPN3 PTPRA PTTG1IP PUM2 PWP2 PXDN PYY QDPR QSOX1 QSOX2 QTMAN RAB21 RAB29 RAB3A RAB5A RAB7A RAB8B RABL3 RAD23A RAD23B RAD50 RAD52 RAD9A RAF1 RALGDS RANBP3 RAP1GAP2 RAP1GDS1 RAPGEF1 RARA RASA3 RASGRP1 RASGRP2 RASSF1 RASSF4 RASSF5 RBBP4 RBM28 RBM33 RBMS1 RBSN RCC1 RCCD1 RCOR2 REEP3 RELB REPIN1 RESF1 RETNLB REV3L REXO4 RFESD RFX5 RGCC RGS10 RGS14 RGS16 RGS3 RGS9BP RHBDD1 RHBDF2 RHEBL1 RHOF RILPL2 RIMOC1 RMI1 RNASEH1 RNASEH2A RNF122 RNF157 RNF20 RNF215 RNF4 RNF44 RORA RPF2 RPIA RPL22 RPL27 RPLP2 RPP38 RRP9 RSPH1 RTN4RL2 RTP5 RUNX1 S100A4 S100Z SAE1 SARDH SASH3 SBK1 SBNO2 SCAF11 SCAMP4 SCAP SDHAF3 SEC24A SEC31B SECTM1 SELENON SELPLG SEMA4C SEMA4D SENP8 SERF2 SERPINF1 SERTAD2 SETD7 SETDB2 SF3B1 SGSH SH3BP5 SH3KBP1 SHANK1 SHC3 SHISA2 SHISA5 SHLD2 SHMT2 SIPA1L1 SIRT1 SIVA1 SKOR1 SLA SLAMF1 SLC16A7 SLC17A9 SLC1A4 SLC20A2 SLC22A31 SLC25A25 SLC25A26 SLC25A36 SLC25A37 SLC25A45 SLC25A51 SLC29A1 SLC29A4 SLC2A8 SLC33A1 SLC35B2 SLC36A1 SLC38A1 SLC38A12 SLC3A2 SLC41A1 SLC43A3 SLC60A2 SLC6A6 SLC7A5 SLC9A1 SLFN12L SLIT1 SLITRK5 SLX4IP SMAD2 SMAD3 SMAD7 SMARCAD1 SMARCC1 SMC3 SMDT1 SMG6 SMG9 SMIM3 SMIM7 SMPD1 SNAI2 SNRNP35 SNRPE SNU13 SNX9 SOCS2 SOS1 SOWAHD SOX12 SPACA9 SPAG8 SPART SPATA2 SPG21 SPHK1 SPMAP2 SPNS1 SPON2 SPOUT1 SPPL3 SPRED1 SPRED2 SPTBN1 SPTBN4 SRC SRRM1 SSBP2 SSBP4 ST3GAL1 STARD7 STAT1 STAT6 STC2 STK10 STK17A STK17B STK39 STMN1 STX12 STX6 SUB1 SUN5 SUPT16H SURF6 SYCP2 SYNCRIP SYNE1 SYNE3 SYNGAP1 SYPL1 SYT5 SYTL3 TACC1 TAF4B TAF6L TAFA5 TAGLN2 TARBP1 TBC1D12 TBC1D13 TBC1D15 TBC1D16 TBC1D5 TBCB TBCEL TBL1X TBX21 TC2N TCF3 TCF7 TCFL5 TCHH TDRD12 TDRP TEAD1 TEDC1 TEF TENT4A TESK1 TEX10 TEX2 TEX264 TEX44 TFDP1 TFF3 TGFBR2 TGFBR3 TGFBRAP1 THAP7 THAP8 THEMIS2 THNSL1 THRA THUMPD3 TIAM1 TIGD2 TIMM10B TIMM22 TM2D3 TM4SF20 TMA16 TMC6 TMCC2 TMCO1 TMEM123 TMEM131L TMEM14C TMEM154 TMEM18 TMEM185B TMEM248 TMEM41B TMEM65 TMEM70 TMEM87B TNFAIP3 TNFRSF14 TNFRSF21 TNFRSF4 TNPO2 TNRC6C TOB2 TOGARAM2 TOM1 TOMM20 TOMM34 TOP1MT TOR4A TOX2 TP53I11 TPRG1 TRAF1 TRAF3IP2 TRAP1 TRAPPC9 TRIM2 TRIM25 TRIM26 TRIM27 TRIM71 TRIM8 TRMO TRMT112 TRMT6 TRPM2 TSC22D2 TSC22D3 TSKU TSPAN14 TSTD2 TTC21B TTC39C TTC7B TTLL4 TTLL8 TUBB1 TUBB4B TWF2 TXLNB TXN U2SURP UBAC1 UBALD1 UBAP2 UBAP2L UBASH3B UBE2D3 UBE2J1 UBE2Q1 UBE2R2 UBE2S UBE2T UBQLN1 UCP2 UFSP2 UHRF2 ULBP3 ULK3 UNC93B1 UNK UNKL UQCC6 USP13 USP18 USP24 USP3 USP32 USP36 USP37 USP4 USP44 USP9X UST UTP25 UVSSA VAC14 VASH1 VAT1 VEZT VKORC1 VMP1 VPS26A VPS26C VPS37C VWCE WASHC4 WDR26 WDR41 WDR6 WDR81 WNT1 WNT10A WNT8B WT1 WWP2 XIRP1 XPA XXYLT1 YARS1 YBX1 YDJC YTHDF1 YWHAQ ZAP70 ZBED3 ZBED4 ZBTB18 ZBTB21 ZBTB35 ZBTB40 ZC3H12D ZC3H18 ZC3H3 ZC3H4 ZCCHC2 ZDHHC13 ZDHHC5 ZFP36 ZFP36L1 ZFP36L2 ZFP64 ZFPM1 ZFYVE28 ZMYM2 ZMYND12 ZNF146 ZNF22 ZNF248 ZNF26 ZNF263 ZNF292 ZNF367 ZNF395 ZNF407 ZNF414 ZNF469 ZNF507 ZNF526 ZNF57 ZNF598 ZNF696 ZNF750 ZNF84 ZNRF2 ZNRF3 ZP1 ZSCAN25 ZZZ3

Column: EMS85677-supplement-Suppl__Tables_1_8.xlsx-Table_8_D-Symbol; EMS85677-supplement-Suppl__Tables_1_8.xlsx-Table_8_D-Ensembl_Gene_ID
Caption: (pooled in three groups) and 678 differentially expressed genes were identified (Fig. 1d and **Suppl. Table 1**)
Genes (163): ABCA7 ABHD17A ABLIM1 ACOT8 ADAP1 ANKS3 APBB1 ARHGAP25 ARHGAP9 ARHGDIB ARPC1B ARSA ATG2A ATP6V0A1 BBC3 BHLHE40 C19orf12 C3 CAMKK1 CAMSAP1 CASP8 CASP9 CASS4 CBX4 CCL5 CD226 CD7 CD72 CD84 CDCA7 CDCA7L CLCF1 CLCN6 CNN2 COMT CORO1A CORO6 CPSF1 CREBRF CXCR5 CYFIP2 CYP27B1 CYTH1 DET1 DNAJB1 EGR4 ENTPD2 ETHE1 FAM186B FAM76A FASLG FASN FBXO4 FBXO41 FES FOS FURIN FUT7 GIPC1 GLRX GNG8 GPR35 GRINA GSDMD GSE1 GZMM HIVEP3 ID3 IFIT2 IFNG IL11 IL13 IL22 IL26 IL4 IL5 IRAG2 ISG15 ITGA4 JAM3 KBTBD11 KLHL17 LASP1 LEF1 LETM2 LIF LST1 LTA LZTS2 MAFG MEGF6 MFHAS1 MTFR1L MTHFR MXD4 MYB NBEAL2 NCAPH NDUFS7 NEIL2 NKG7 NMRAL1 PARP10 PBXIP1 PCBP3 PIDD1 PIK3IP1 PKN1 PLD3 PRR7 PSMD5 PTCH1 PTGES2 RAD50 RASA2 RGS14 RGS16 RGS3 RNF125 RRAGC SAPCD2 SBNO2 SEMA7A SERPINE1 SGSH SHISA2 SLC25A45 SLC26A11 SLC37A1 SMPD1 SNX33 SPHK2 SSBP4 STK39 TACC3 TBC1D10C TBC1D13 TBX21 TECPR1 TEDC1 TGFB1 THYN1 TMEM250 TMEM63A TNF TNFRSF4 TNFSF14 TRAPPC1 TREH TRPV2 TSR3 TWF2 TXNRD2 UBAC1 VAMP4 VAV3 XIRP1 ZBTB38 ZC3H12D ZDHHC8 ZER1 ZFR2 ZSWIM3
